Paper: PMC5536078
Source: Rummagene, which extracts columns of genes from supplementary tables. Genes are given as human symbols even where the study used another organism, and not in the table's order.

Column: ijms-18-01591.nxml--Actinic_solar_Keratosis
Caption: HNSCCs and from oSCCs were investigated as indicated in details in Table 1 and **Table 3**  Expression fold change of the genes investigated in the present study, from Head and Neck Squamous Cell Carcinoma and Oral Cavity Squamous Cell Carcinoma databasesPeng DatasetCancer vs. NormalGeneCDKN2ACDK4CCND1RB1RBL1RBL2E2F1E2F2E2F3E2F4DNMT1DNMT3ADNMT3BBMI1EZH1EZH2EEDCBX4CBX7JARID2JMJD3JDP2KMT5AMLLEP300HDAC1HDAC2TP63SMARCA4HELLSSATB1CTCFETS1ETS2ID1ID2ID3YXB1SP1PBRM1MYBJUNBC-JUNJUNDC-FOSFOSBFOSL1FOSL2PPARACDKN2BAS
Genes (31): CBX4, CBX7, CDK4, CTCF, DNMT1, DNMT3A, DNMT3B, E2F1, E2F2, E2F3, E2F4, EED, FOSL1, FOSL2, HBP1, HDAC1, HDAC2, ID1, ID2, ID3, JDP2, JUN, JUNB, KDM6B, KMT2A, KMT5A, PPARA, RBL1, SMARCA4, SP1, YBX1

Column: ijms-18-01591.nxml--Skin_Squamous_Cell_Carcinoma; ijms-18-01591.nxml--Oral_Cavity_SquamousCell_Carcinoma
Genes (47): BMI1, CBX4, CBX7, CCND1, CDK4, CDKN2A, CTCF, DNMT1, DNMT3A, DNMT3B, E2F1, E2F2, E2F3, E2F4, EED, EP300, ETS1, ETS2, EZH1, EZH2, FOS, FOSB, FOSL1, FOSL2, HDAC1, HDAC2, HELLS, ID1, ID2, ID3, JARID2, JDP2, JUNB, JUND, KDM6B, KMT2A, KMT5A, MYB, PBRM1, PPARA, RB1, RBL1, RBL2, SATB1, SMARCA4, SP1, TP63

Column: ijms-18-01591.nxml--Head_and_Neck_Squamous_Cell_Carcinoma
Genes (30): CBX4, CBX7, CDK4, CTCF, DNMT1, DNMT3A, DNMT3B, E2F1, E2F2, E2F3, E2F4, EED, FOSL1, FOSL2, HBP1, HDAC9, ID1, ID2, ID3, JDP2, JUN, JUNB, KDM6B, KMT2A, KMT5A, PPARA, RBL1, SMARCA4, SP1, YBX1
